Paper: PMC9767677 (part 2 of 3)
Source: Rummagene, which extracts columns of genes from supplementary tables. Genes are given as human symbols even where the study used another organism, and not in the table's order.

Column: mmc5.xlsx-B-gene
Genes (620): ACP5, ACTB, ACTG1, ADAM28, ADAR, ADK, AHNAK, AHSA1, AIM2, AKAP13, ALG13, ANKRD12, ANKRD28, ANKRD37, ANKRD44, ANXA2, ANXA4, APRT, AQP3, AREG, ARGLU1, ARHGAP24, ARHGAP25, ARHGDIB, ARL4A, ARL6IP5, ARPC1B, ARPC2, ARPC3, ARPC5, ARSA, ATF3, ATF7IP, ATP5F1E, ATP5MC1, ATP5MC3, ATP5PF, ATP6V0C, ATP6V1G1, B2M, BACH2, BAG3, BANK1, BCAS2, BCL2A1, BLK, BLNK, BLOC1S1, BLOC1S2, BST2, BTG1, BTG2, BTK, BTLA, C1orf162, CACYBP, CALHM6, CALM1, CALM2, CALR, CAPG, CAPZB, CARMIL1, CCDC50, CCL5, CCNH, CCNI, CCNL1, CCR7, CD19, CD1C, CD200, CD22, CD27, CD37, CD38, CD48, CD52, CD55, CD69, CD72, CD74, CD79A, CD79B, CD82, CD83, CD99, CDC20, CDC42EP3, CDKN1A, CELF2, CEMIP2, CFL1, CFLAR, CHCHD2, CHMP1B, CHORDC1, CHPF, CIB1, CKS2, CLIC1, CLK1, COBLL1, COPE, CORO1A, COTL1, COX5A, CPNE5, CREB3L2, CRELD2, CREM, CRIP1, CRIP2, CSK, CTSS, CXCR4, CYB561A3, CYCS, CYTIP, DDIT3, DDIT4, DDOST, DDX17, DDX3X, DDX5, DERL3, DNAJA1, DNAJB1, DNAJB11, DNAJB4, DNAJB9, DPEP1, DRAP1, DUSP1, DUSP2, EEF1A1, EEF1B2, EEF1D, EEF1G, EEF2, EGR1, EIF1, EIF2AK2, EIF2S3, EIF4A2, EIF5, EIF5A, ELF1, ELL2, EML4, EMP3, EPSTI1, ERGIC3, ERLEC1, ERN1, EZR, FAU, FCER2, FCMR, FCRL1, FCRL5, FGR, FKBP11, FKBP2, FNDC3B, FOS, FOSB, FTH1, FTL, FUS, FXYD2, FXYD5, GABARAPL2, GADD45B, GAPDH, GBP1, GBP4, GDI2, GGH, GLA, GMPPB, GPR183, GSTK1, GSTP1, GUCD1, H1-2, H1-4, H2AZ1, H2AZ2, H3-3A, H3-3B, H4C3, HCK, HDLBP, HERC5, HERPUD1, HIF1A, HIGD2A, HLA-A, HLA-B, HLA-C, HLA-DMA, HLA-DOB, HLA-DPA1, HLA-DPB1, HLA-DQA1, HLA-DQA2, HLA-DQB1, HLA-DRA, HLA-DRB1, HLA-DRB5, HLA-E, HM13, HMGA1, HMGB1, HMGB2, HMGN2, HNRNPA2B1, HNRNPK, HOPX, HSH2D, HSP90AA1, HSP90AB1, HSP90B1, HSPA1A, HSPA1B, HSPA5, HSPA6, HSPA8, HSPB1, HSPD1, HSPE1, HSPH1, HVCN1, ICAM1, ID3, IDS, IER2, IER5, IFI16, IFI35, IFI44, IFI44L, IFI6, IFIT1, IFIT2, IFIT3, IFITM1, IFITM2, IFRD1, IGLL5, IL32, IL4R, INPP5D, IRF7, IRF8, ISG15, ISG20, ITGB1, ITM2B, ITM2C, JCHAIN, JPT1, JSRP1, JUN, JUNB, JUND, KDELR1, KDELR2, KDM6B, KIAA0040, KLF2, KLF6, KPNB1, KRTCAP2, LAP3, LAPTM5, LCP1, LDHA, LGALS1, LGALS9, LHPP, LIMD2, LMAN1, LMAN2, LRRC59, LSP1, LTA4H, LTB, LUC7L3, LY6E, LY9, LYN, MANF, MAP3K8, MBNL1, MCL1, MEF2C, MIF, MKI67, MRPL18, MS4A1, MSN, MT-ATP6, MT-ATP8, MT-CO1, MT-CO2, MT-CO3, MT-CYB, MT-ND1, MT-ND2, MT-ND3, MT-ND4, MT-ND4L, MT-ND5, MT-ND6, MT1G, MTDH, MX1, MX2, MYDGF, MYL12A, MZB1, N4BP2L2, NACA, NAPA, NAPSA, NCF1, NFKBIA, NFKBIZ, NIBAN3, NKG7, NKTR, NME2, NOP53, NPM1, NR4A1, NR4A2, NT5E, NUCB2, NUSAP1, OAS1, OGA, OGT, OSTC, P4HB, PABPC1, PARP14, PARP15, PCBP1, PCBP2, PDE4B, PDIA4, PDIA6, PDLIM1, PFN1, PHF11, PIM2, PKM, PLAC8, PLCG2, PLEK, PLEKHF2, PLP2, PLPP5, PLSCR1, PMAIP1, PML, PNISR, PNRC1, POLD4, POU2F2, PPIA, PPIB, PPM1K, PPP1R14A, PPP1R15A, PRDM1, PRDX1, PRDX4, PRR13, PSMB8, PSMB9, PSME1, PSME2, PTMA, PTPN1, PTPN6, PTPRC, PTPRCAP, PTTG1, PYCARD, RABAC1, RAC2, RACK1, RALGPS2, RAN, RASGEF1B, RBKS, RBM25, RBM39, RBM8A, RCSD1, REL, RESF1, RGCC, RGS1, RGS16, RGS2, RHOA, RHOB, RIPOR2, RNF213, RPL10, RPL10A, RPL11, RPL12, RPL13, RPL13A, RPL14, RPL15, RPL17, RPL18, RPL18A, RPL19, RPL21, RPL22, RPL23A, RPL26, RPL27, RPL27A, RPL29, RPL3, RPL30, RPL31, RPL32, RPL34, RPL35A, RPL36, RPL37, RPL38, RPL39, RPL39L, RPL4, RPL41, RPL5, RPL6, RPL7A, RPL8, RPL9, RPLP0, RPLP1, RPLP2, RPN1, RPN2, RPS10, RPS12, RPS13, RPS14, RPS15A, RPS16, RPS18, RPS19, RPS2, RPS20, RPS21, RPS23, RPS24, RPS25, RPS26, RPS27, RPS27A, RPS28, RPS29, RPS3, RPS3A, RPS4X, RPS5, RPS6, RPS7, RPS8, RPS9, RPSA, RRBP1, RRM2, RSRP1, S100A10, S100A4, S100A6, SAMD9L, SAMSN1, SARAF, SAT1, SCIMP, SDC1, SDF2L1, SEC11C, SEC61A1, SEC61B, SEC61G, SEC62, SEL1L, SELENOH, SELENOM, SELENOS, SELL, SERTAD1, SESN1, SH3BGRL, SH3BGRL3, SIL1, SKIL, SLAMF7, SLC25A6, SLC2A3, SMAP2, SMC4, SMCHD1, SMG1, SMIM14, SNRPG, SNX2, SNX29, SOCS1, SOD1, SON, SP100, SP110, SP140, SPAG4, SPCS1, SPCS2, SPCS3, SPIB, SQSTM1, SRGN, SRM, SRRM2, SRSF11, SRSF5, SRSF7, SSH2, SSPN, SSR3, SSR4, STAT1, STK17A, STK17B, STK4, STMN1, STX7, SUB1, SYK, SYNGR2, TAGLN2, TAP1, TCF25, TCL1A, TCP1, TENT5C, TGFBR2, TKT, TLE5, TMED10, TMED9, TMEM154, TMEM258, TMSB10, TMSB4X, TNF, TNFRSF13B, TNFRSF17, TNFSF10, TNRC6B, TOMM7, TPI1, TPM3, TPT1, TRA2A, TRAF3IP3, TRIB1, TRIM22, TSC22D3, TSPAN13, TSPYL2, TTC17, TUBA1A, TUBA1B, TUBB, TUBB4B, TXN, TXNDC11, TXNDC15, TXNDC5, TXNIP, TYMS, UBB, UBC, UBE2C, UBE2J1, UBE2L6, UBE2N, UBE2V1, UCP2, UQCRQ, USP15, UTY, VASP, VIM, VPREB3, WSB1, XAF1, XBP1, YPEL5, ZBP1, ZCCHC7, ZFAND2A, ZFP36, ZFP36L2, ZNF331

Column: mmc5.xlsx-CD8-gene
Genes (553): ACTB, ACTG1, ADD3, ADGRG1, ADRB2, ADTRP, AHNAK, ALDOA, ANGPTL4, ANP32B, ANP32E, ANXA1, ANXA4, ANXA5, APOE, AQP3, ARID5B, ARL6IP1, ARPC1B, ASF1B, ASPM, ATF3, ATP5MC3, AURKB, BAG3, BATF, BHLHE40, BIN2, BIRC3, BIRC5, BTG1, BTG2, C12orf75, C1orf21, CACYBP, CADM1, CALM1, CALM2, CALM3, CARHSP1, CCDC6, CCL3, CCL3L3, CCL4, CCL4L2, CCL5, CCNA2, CCNB1, CCNB2, CCND2, CCND3, CCR7, CD2, CD200R1, CD24, CD247, CD27, CD3D, CD52, CD69, CD74, CD82, CD8A, CD8B, CD99, CDC20, CDCA3, CDCA8, CDK1, CDKN3, CDT1, CEBPD, CEMIP2, CENPF, CENPM, CENPU, CFL1, CFLAR, CHCHD2, CKS1B, CKS2, CLEC2B, CLIC3, CLK1, CLSPN, CLU, CMC1, CORO1A, COTL1, COX5A, COX8A, COXFA4L2, CREM, CRIP1, CRTAM, CRYAB, CST3, CST7, CTLA4, CTSB, CTSW, CX3CR1, CXCL13, CXCR4, CYB5A, CYBA, CYCS, CYTIP, DBI, DDX39A, DEK, DHFR, DNAJA1, DNAJB1, DNAJB4, DNAJC9, DNMT1, DSTN, DTHD1, DUSP1, DUSP2, DUSP4, DUT, EEF1A1, EEF1B2, EEF1G, EEF2, EFHD2, EGR1, EIF1, EIF3E, EIF3L, EMP3, ENO1, FABP5, FAM3C, FAU, FCGR3A, FCRL6, FEN1, FGFBP2, FHL1, FKBP5, FLNA, FLT3LG, FOS, FOSB, FTH1, FTL, FXYD2, GADD45B, GAPDH, GBP2, GIMAP7, GINS2, GNG2, GNG5, GNLY, GPR65, GPX3, GSTP1, GTPBP8, GTSE1, GZMA, GZMB, GZMH, GZMK, GZMM, H1-2, H1-3, H1-4, H1-5, H2AC13, H2AC14, H2AX, H2AZ1, H2AZ2, H3-3A, H3-3B, H3C2, H4C3, HAVCR2, HELLS, HERPUD1, HILPDA, HLA-A, HLA-B, HLA-DMA, HLA-DPA1, HLA-DPB1, HLA-DQA1, HLA-DQA2, HLA-DQB1, HLA-DRA, HLA-DRB1, HLA-DRB5, HMGB1, HMGB2, HMGB3, HMGN1, HMGN2, HMOX1, HNRNPA2B1, HNRNPAB, HNRNPF, HOPX, HSP90AA1, HSP90AB1, HSPA1A, HSPA1B, HSPA6, HSPA8, HSPB1, HSPD1, HSPE1, HSPH1, ID3, IER2, IFITM1, IFITM2, IFITM3, IFNG, IGFBP3, IKZF3, IL10, IL32, IL6ST, IL7R, IQGAP1, ISG20, ITGAE, ITGB1, ITGB2, ITM2A, ITM2B, JPT1, JUN, JUNB, KIF22, KIFC1, KLF2, KLF3, KLF6, KLRB1, KLRC1, KLRD1, KLRF1, KLRG1, KPNA2, LAG3, LDHA, LDHB, LEF1, LEPROTL1, LGALS1, LIMD2, LITAF, LMNB1, LTB, LYAR, LYST, MAD2L1, MAL, MATK, MBP, MCL1, MCM2, MCM3, MCM5, MCM6, MCM7, MIF, MKI67, MT-ATP6, MT-ATP8, MT-CO1, MT-CO2, MT-CO3, MT-CYB, MT-ND1, MT-ND2, MT-ND3, MT-ND4, MT-ND4L, MT-ND5, MT-ND6, MT1E, MT1G, MT2A, MYBL1, MYL12A, MYL6, MYO1F, NACA, NAP1L1, NASP, NCR3, NDUFB2, NELL2, NFKBIA, NKG7, NME2, NNMT, NOP53, NOSIP, NPM1, NR3C1, NR4A1, NR4A2, NUCKS1, NUDT1, NUSAP1, PABPC1, PARK7, PCLAF, PCNA, PDCD1, PDK4, PDZK1IP1, PELI1, PFN1, PGAM1, PHLDA1, PIK3R1, PIM2, PIM3, PKM, PLAC8, PLEK, PLIN2, PLK1, PMCH, PPIA, PPP1R15A, PRDM1, PRF1, PRSS23, PSAP, PSMB9, PSME2, PTGER2, PTMA, PTMS, PTPRCAP, PTTG1, PXN, RAB27A, RACK1, RAD21, RAN, RANBP1, RAP1B, RARRES2, RASGRP2, RBPJ, RBX1, REL, RESF1, RGCC, RGS1, RGS2, RHOB, RIPOR2, RNF19A, RORA, RPA3, RPL10, RPL10A, RPL11, RPL12, RPL13, RPL13A, RPL14, RPL15, RPL17, RPL18, RPL18A, RPL19, RPL21, RPL22, RPL23A, RPL24, RPL26, RPL27, RPL27A, RPL28, RPL29, RPL3, RPL30, RPL31, RPL32, RPL34, RPL35, RPL35A, RPL36, RPL36A, RPL37, RPL37A, RPL38, RPL39, RPL4, RPL41, RPL5, RPL6, RPL7, RPL7A, RPL8, RPL9, RPLP0, RPLP1, RPLP2, RPS10, RPS12, RPS13, RPS14, RPS15, RPS15A, RPS16, RPS18, RPS19, RPS2, RPS21, RPS23, RPS25, RPS27, RPS27A, RPS28, RPS29, RPS3, RPS3A, RPS4X, RPS4Y1, RPS5, RPS6, RPS7, RPS8, RPS9, RPSA, RRM2, RTKN2, S100A10, S100A11, S100A4, S100A6, S1PR1, S1PR5, SAMHD1, SARAF, SAT1, SELL, SELPLG, SEMA4A, SERPINA1, SERPINB1, SERPINH1, SH3BGRL3, SIRPG, SIVA1, SLA, SLBP, SLC25A5, SMC4, SNRPB, SNRPD1, SNRPG, SNX9, SOCS1, SOCS3, SOD1, SOD2, SORL1, SPOCK2, SPON2, SPP1, SQSTM1, SRGN, SRSF7, STAT3, STK17B, STK38, STMN1, SUB1, SUMO2, SUN2, SYNE1, SYNGR2, SYTL3, TAGLN2, TBX21, TCF7, TENT5C, TGFB1, TGFBR3, TIGIT, TIMP1, TK1, TLE5, TMEM106C, TMEM176A, TMEM176B, TMPO, TMSB10, TNF, TNFAIP3, TNFRSF1B, TNFRSF9, TNIP3, TOP2A, TOX, TPI1, TPM1, TPT1, TPX2, TSC22D1, TSC22D3, TSPYL2, TTN, TUBA1A, TUBA1B, TUBA1C, TUBA4A, TUBB, TUBB4B, TXN, TXNIP, TYMS, TYROBP, UBA52, UBB, UBC, UBE2C, UBE2S, UBE2T, UHRF1, VCAM1, VIM, VPS37B, WARS1, WNK1, XCL1, XCL2, YBX1, YPEL5, YWHAQ, ZBED2, ZEB2, ZFAND2A, ZFP36, ZFP36L1, ZFP36L2, ZNF331, ZNF683, ZWINT

Column: mmc5.xlsx-CD4-gene
Genes (360): ACP5, ACTB, ACTG1, ACTN1, ADAR, AHNAK, ALOX5AP, ANKRD37, ANXA1, AREG, ARHGDIB, ARID5B, ARPC1B, ARPC2, ATF3, ATP5F1E, B2M, BAG3, BATF, BHLHE40, BST2, BTG1, BTG2, BTG3, C12orf57, CACYBP, CARD16, CCL5, CCNH, CCR7, CCR8, CD2, CD27, CD52, CD69, CD7, CD74, CD99, CDC25B, CDKN1A, CFL1, CH25H, CITED2, CLIC1, CMPK2, CORO1B, CREM, CRIP1, CTLA4, CTSC, CXCR4, CYCS, CYTIP, DDIT4, DDX60, DDX60L, DNAJA1, DNAJB1, DNAJB4, DNPH1, DRAP1, DUSP1, DUSP2, DUSP4, EEF1A1, EEF1B2, EEF1G, EEF2, EGR1, EIF1, EIF2AK2, EIF3E, EMP3, ENO1, ENTPD1, EPSTI1, EZR, FAM177A1, FHIT, FKBP5, FOS, FOSB, FOXP3, FTH1, GADD45B, GAPDH, GBP1, GBP2, GBP4, GBP5, GIMAP1, GIMAP4, GIMAP7, GPR171, GZMA, GZMK, H3-3B, HELZ2, HERC5, HERPUD1, HLA-A, HLA-B, HLA-C, HLA-DPA1, HLA-DPB1, HLA-DQA1, HLA-DQB1, HLA-DRA, HLA-DRB1, HLA-DRB5, HSP90AA1, HSP90AB1, HSPA1A, HSPA1B, HSPA6, HSPA8, HSPB1, HSPD1, HSPE1, HSPH1, ICOS, ID2, IER2, IFI16, IFI35, IFI44, IFI44L, IFI6, IFIT1, IFIT2, IFIT3, IFITM1, IFITM2, IKZF2, IL2RA, IL2RG, IL32, IL7R, IQGAP1, IRF1, IRF7, ISG15, ISG20, ITGB1, ITK, ITM2A, JUN, JUNB, KLF2, KLF6, KLRB1, LAIR2, LAP3, LAYN, LDHB, LDLRAP1, LEF1, LEPROTL1, LGALS1, LGALS9, LIMD2, LIME1, LMNA, LSP1, LTB, LY6E, MAL, MCL1, MT-ATP6, MT-ATP8, MT-CYB, MT-ND3, MT-ND4, MT-ND4L, MT-ND6, MT2A, MX1, MX2, MYADM, MYC, MYL6, MZT2B, NACA, NBPF26, NFKBIA, NIBAN1, NOP53, NOSIP, NPM1, NR3C1, NR4A1, NR4A2, OAS1, OAS2, OAS3, OASL, OAZ1, PABPC1, PARK7, PARP9, PCBP1, PCBP2, PCED1B, PDE4B, PFN1, PHF11, PHLDA1, PHTF2, PIM2, PKM, PLAC8, PLSCR1, PMAIP1, PPM1K, PPP1R15A, PRDM1, PSMB9, PSME2, PTGER4, PTPRC, RACK1, RGCC, RGS1, RGS2, RHOB, RIGI, RIPOR2, RNF19A, RNF213, RPL10, RPL10A, RPL11, RPL12, RPL13, RPL14, RPL17, RPL18, RPL18A, RPL19, RPL21, RPL22, RPL24, RPL26, RPL29, RPL3, RPL30, RPL31, RPL32, RPL34, RPL35A, RPL36, RPL36A, RPL37, RPL37A, RPL38, RPL39, RPL39L, RPL4, RPL41, RPL5, RPL6, RPL7, RPL8, RPL9, RPLP2, RPS10, RPS12, RPS13, RPS14, RPS15, RPS15A, RPS16, RPS17, RPS18, RPS2, RPS20, RPS21, RPS23, RPS25, RPS27, RPS27A, RPS27L, RPS28, RPS29, RPS3, RPS3A, RPS4X, RPS4Y1, RPS5, RPS6, RPS8, RPS9, RPSA, RSAD2, RTKN2, S100A10, S100A11, S100A4, S100A6, SAMD9, SAMD9L, SAMSN1, SARAF, SAT1, SELL, SH3BGRL3, SHFL, SHISA5, SIRPG, SKAP1, SLA, SLAMF1, SLC2A3, SOCS1, SOD1, SP100, SP110, SPOCK2, SRGN, SRSF7, STAM, STAT1, STAT3, STK17A, STK17B, TAGLN2, TAP1, TBC1D4, TCF7, TENT5C, TIGIT, TLE5, TMSB4X, TNF, TNFAIP3, TNFRSF18, TNFRSF1B, TNFRSF4, TNFRSF9, TOB1, TOMM7, TRAF3IP3, TRIM22, TSC22D3, TSPYL2, TTN, TUBA1A, UBB, UBC, UBE2L6, UCP2, UGP2, XAF1, YPEL5, ZBTB38, ZFAND2A, ZFP36, ZFP36L1, ZFP36L2, ZNF331

Column: mmc5.xlsx-Myeloid-gene
Genes (911): A2M, ABI3, ABRACL, ACP5, ACSL1, ACSL4, ACTB, ACTG1, ADAP2, ADGRE2, ADGRE5, ADRB2, AGTRAP, AHNAK, AIF1, AKR1A1, AKR1B1, ALCAM, ALDH1A1, ALDH2, ALDOA, ALOX5, ALOX5AP, ANKRD22, ANPEP, ANXA1, ANXA2, ANXA5, AP1S2, AP2S1, APLP2, APOBEC3A, APOC1, APOC2, APOE, APP, AREG, ARHGAP18, ARHGAP30, ARL4A, ARL6IP1, ARPC1B, ARPC2, ASAH1, ASAP1, ASGR1, ATF3, ATF5, ATG16L2, ATOX1, ATP1B3, ATP5F1E, ATP5MC2, ATP5MG, ATP5MJ, ATP6V0C, ATP6V1F, B2M, B3GNT5, BACE2, BAG3, BASP1, BATF, BCAT1, BCL11A, BCL2A1, BID, BIN2, BLNK, BLVRB, BRI3, BST1, BST2, BTF3, BTG1, BTG2, C12orf57, C12orf75, C19orf38, C1QA, C1QB, C1QC, C1orf162, C1orf54, C3, C5AR1, CACYBP, CADM1, CALHM6, CALM2, CALR, CAMK2D, CAPG, CARD16, CASP1, CAST, CAVIN2, CCDC50, CCDC69, CCL18, CCL2, CCL3, CCL4, CCL4L2, CCND1, CD14, CD163, CD164, CD1C, CD1E, CD300E, CD36, CD37, CD40, CD44, CD48, CD52, CD55, CD59, CD63, CD68, CD69, CD74, CD81, CD82, CD83, CD84, CD9, CD93, CD99, CDA, CDC42EP3, CDKN1A, CDKN1C, CEBPB, CEBPD, CELF2, CFD, CFP, CHD1, CHMP1B, CIB1, CKS2, CLEC10A, CLEC4C, CLEC4E, CLEC5A, CLEC9A, CLIC1, CLIC3, CLK1, CLNK, CLU, CNIH4, CNN2, CNRIP1, CORO1A, COTL1, COX4I1, COX6C, COXFA4, COXFA4L3, CPA3, CPM, CPNE3, CPVL, CR1, CREG1, CREM, CRIP1, CRTAP, CSF1, CSF1R, CSF3R, CSK, CST3, CSTA, CSTB, CTSA, CTSB, CTSC, CTSD, CTSH, CTSL, CTSS, CTSZ, CUX1, CX3CR1, CXCL10, CXCL11, CXCL16, CXCL2, CXCL3, CXCL8, CXCL9, CXCR3, CXCR4, CYB561A3, CYB5R3, CYBB, CYP1B1, CYP27A1, CYTIP, DAB2, DAPK1, DBI, DDIT4, DDX17, DDX21, DERL3, DMXL2, DNAJA1, DNAJA4, DNAJB1, DNAJB4, DNASE1L3, DNASE2, DOCK4, DPYD, DRAP1, DSE, DUSP1, DUSP2, DUSP4, DUSP6, DYSF, EEF1A1, EEF1B2, EEF1D, EEF1G, EEF2, EFHD2, EGR1, EIF1, EIF3L, EIF5A, ELOB, EMB, EML4, EMP3, ENG, ENO1, ENSA, EPSTI1, EREG, ERN1, ERP29, ETS2, EVI2B, F13A1, FABP5, FAM110A, FAU, FBP1, FBXL5, FCER1A, FCER1G, FCGBP, FCGR1A, FCGR2A, FCGR2B, FCGR3A, FCGRT, FCN1, FGD2, FGL2, FGR, FKBP1A, FKBP5, FLNA, FLT3, FMNL1, FN1, FOLR2, FOLR3, FOS, FOSB, FOSL2, FOXP1, FPR1, FTH1, FTL, FUCA1, FUS, FXYD5, G0S2, GABARAP, GABARAPL1, GADD45B, GAL3ST4, GAPDH, GAS7, GATA2, GBP1, GBP2, GBP4, GBP5, GCA, GCHFR, GDI2, GK, GLIPR2, GLRX, GLUL, GMFG, GNAI2, GNLY, GPBAR1, GPNMB, GPR183, GPR34, GPX1, GPX4, GRB2, GRN, GSN, GSTO1, GSTP1, GYPC, GZMB, H2AC19, H3-3A, H3-3B, H4C3, HAMP, HBEGF, HCK, HDC, HEBP2, HERPUD1, HES1, HES4, HIF1A, HINT1, HLA-A, HLA-B, HLA-C, HLA-DMA, HLA-DMB, HLA-DOA, HLA-DOB, HLA-DPA1, HLA-DPB1, HLA-DQA1, HLA-DQA2, HLA-DQB1, HLA-DQB2, HLA-DRA, HLA-DRB1, HLA-DRB5, HMGA1, HMGB2, HMGN1, HMOX1, HNRNPA1, HPGD, HPGDS, HS3ST1, HSP90AA1, HSP90AB1, HSP90B1, HSPA1A, HSPA1B, HSPA5, HSPA6, HSPA8, HSPB1, HSPD1, HSPE1, HSPH1, HTRA1, ICAM3, ID2, IDH1, IDH3A, IDO1, IER2, IER3, IER5, IFI27, IFI6, IFIT2, IFIT3, IFITM1, IFITM2, IFITM3, IFNGR1, IGF2R, IGSF6, IL17RA, IL18, IL1B, IL1R2, IL33R, IL3RA, IL4I1, IQGAP1, IRF1, IRF4, IRF7, IRF8, ISG15, ITGA4, ITGAL, ITGAM, ITGB2, ITM2B, ITM2C, JAML, JCHAIN, JUN, JUNB, JUND, KCNMA1, KCTD12, KDM6B, KIT, KLF2, KLF4, KLF6, LAIR1, LAMP5, LAMTOR1, LAMTOR4, LAP3, LAPTM4A, LAPTM5, LAT, LCP1, LDHA, LDHB, LGALS1, LGALS2, LGALS3, LGALS3BP, LGMN, LHFPL2, LILRA1, LILRA2, LILRA4, LILRA5, LILRB1, LILRB2, LILRB4, LIMD2, LIMS1, LIPA, LITAF, LMNA, LMO4, LRP1, LRRC25, LRRC26, LRRK2, LSP1, LST1, LTA4H, LTB, LTC4S, LY6E, LYN, LYPD2, LYST, LYVE1, LYZ, MAF, MAFB, MAOB, MAP1A, MAP3K8, MAPKAPK3, MARCKS, MARCKSL1, MARCO, MAT2A, MCEMP1, MCL1, MEF2A, MEGF9, MERTK, METTL9, MFSD1, MGAT4A, MGLL, MGST1, MGST3, MIF, MLPH, MNDA, MPEG1, MPP1, MRC1, MRPL18, MS4A2, MS4A4A, MS4A6A, MS4A7, MSN, MSR1, MSRB1, MT-ATP6, MT-ATP8, MT-CO1, MT-CO2, MT-CO3, MT-CYB, MT-ND1, MT-ND2, MT-ND3, MT-ND4, MT-ND4L, MT-ND5, MT-ND6, MT2A, MTPN, MTSS1, MX1, MXD1, MYH9, MYL12A, MYL6, MYO1F, MYO1G, MZB1, MZT2A, NAAA, NACA, NAIP, NAMPT, NAP1L1, NBPF26, NCF1, NCF2, NDUFB9, NET1, NFE2, NFKBIA, NFKBIZ, NIBAN3, NICOL1, NINJ1, NKG7, NLRP3, NME2, NOP10, NOTCH2, NPC2, NPL, NPM1, NR4A1, NR4A2, NR4A3, NSMCE1, NUCB2, NUP214, NUPR1, OAS1, OAZ1, OFD1, OLFML3, OLR1, OTOA, PABPC1, PADI4, PAPSS2, PARK7, PAXX, PDE4B, PDIA3, PDIA6, PDK4, PEA15, PEBP1, PECAM1, PER1, PFDN5, PFN1, PGAM1, PGD, PGK1, PHACTR1, PHB1, PILRA, PKIB, PKM, PLA2G7, PLAAT4, PLAC8, PLAUR, PLBD1, PLD3, PLD4, PLEC, PLEK, PLIN2, PLP2, PLTP, PLXDC2, PMAIP1, PMP22, PNISR, PNRC1, POMP, POU2F2, PPA1, PPDPF, PPIA, PPIB, PPM1K, PPP1R14B, PPP1R15A, PPT1, PRDX1, PRELID1, PSAP, PSMB9, PSME1, PSME2, PTCRA, PTGDS, PTGS1, PTMA, PTMS, PTP4A2, PTPN6, PTPRC, PTPRCAP, PTPRE, PTPRS, RAB11FIP1, RAB27A, RAB31, RAB32, RAB7B, RAC1, RAC2, RACK1, RASD1, RASSF4, RBKS, RBP7, RCSD1, REL, RETN, RGCC, RGS1, RGS10, RGS13, RGS2, RHBDD2, RHEX, RHOB, RHOC, RHOH, RILPL2, RNASE1, RNASE6, RNASEK, RNASET2, RNF144B, RNF213, RPL10, RPL10A, RPL11, RPL12, RPL13, RPL13A, RPL14, RPL15, RPL17, RPL18, RPL18A, RPL19, RPL22, RPL23, RPL23A, RPL24, RPL26, RPL27A, RPL28, RPL29, RPL3, RPL30, RPL32, RPL34, RPL35, RPL35A, RPL36, RPL36AL, RPL37, RPL37A, RPL39, RPL4, RPL41, RPL5, RPL6, RPL7, RPL7A, RPL8, RPLP0, RPLP1, RPLP2, RPS10, RPS11, RPS12, RPS13, RPS14, RPS15, RPS15A, RPS16, RPS17, RPS18, RPS19, RPS2, RPS21, RPS23, RPS24, RPS25, RPS26, RPS27, RPS27L, RPS28, RPS29, RPS3, RPS3A, RPS4X, RPS4Y1, RPS5, RPS6, RPS7, RPS8, RPS9, RPSA, RSRP1, RTN3, RUNX2, S100A10, S100A11, S100A12, S100A4, S100A6, S100A8, S100A9, S100B, SAMHD1, SAMSN1, SARAF, SAT1, SCT, SDCBP, SDS, SEC61B, SEC61G, SEL1L3, SELENOP, SELENOS, SELL, SELPLG, SERF2, SERP1, SERPINA1, SERPINB1, SERPINB9, SERPINF1, SERPINF2, SERPING1, SGK1, SH3BGRL3, SHTN1, SIGLEC10, SIGLEC6, SLAMF7, SLAMF8, SLC11A1, SLC16A3, SLC18A2, SLC1A3, SLC25A37, SLC25A5, SLC2A3, SLC40A1, SLC48A1, SLC7A5, SLCO2B1, SMCHD1, SMPD3, SMS, SMYD3, SNX3, SNX6, SOCS1, SOCS3, SOD1, SOD2, SORL1, SOX4, SPCS1, SPI1, SPIB, SPINT2, SPN, SPP1, SQSTM1, SRGN, SRP14, SRSF7, SSH2, SSR4, STAB1, STAT1, STK17B, STMN1, STXBP2, SUB1, SYAP1, SYNGR2, SYTL3, TACSTD2, TAGLN2, TALDO1, TAP1, TCF4, TCF7L2, TCIRG1, TCL1A, TENT5A, TFRC, TGFBI, THBD, THBS1, TIMP1, TIMP3, TKT, TLN1, TMA7, TMEM14A, TMEM176A, TMEM176B, TMSB10, TMSB4X, TNFAIP2, TNFAIP3, TNFRSF1B, TNFRSF21, TNFSF10, TPI1, TPM2, TPM3, TPM4, TPSAB1, TPSB2, TPSD1, TPT1, TRAF4, TREM1, TREM2, TSC22D1, TSC22D3, TSPAN13, TSPAN4, TSPO, TSPYL2, TUBA1A, TUBA1B, TUBA1C, TUBB, TXN, TXNIP, TYMP, TYROBP, UBA52, UBB, UBC, UBD, UBE2J1, UBE2L6, UCP2, UGCG, UNC119, UPP1, UQCR10, UQCR11, USP15, VAC14, VAMP5, VAMP8, VASP, VAT1, VCAN, VIM, VMP1, VSIG4, VSIR, VWA5A, WARS1, WDFY4, XBP1, XCR1, YBX1, YPEL3, YWHAH, ZBED11, ZEB2, ZFAND2A, ZFAND5, ZFAT, ZFP36, ZFP36L1, ZFP36L2, ZNF106, ZNF331

Column: mmc5.xlsx-RCC-gene
Genes (729): ACSM2A, ACSM2B, ACTB, ACTG1, ADGRG1, ADIRF, ADM, AFF4, AHNAK, AKAP9, AKR1A1, AKR1B1, ALDH1A1, ALDOA, ANGPTL4, ANK3, ANKRD37, ANPEP, ANXA1, ANXA2, ANXA4, ANXA5, AOC1, APLP2, APOC1, APOE, APOL1, APP, AQP3, ARG2, ARGLU1, ARHGDIA, ARHGDIB, ARID5B, ARL6IP1, ARPC1B, ARPC3, ASAH1, ASS1, ATF3, ATOX1, ATP1B1, ATP5F1B, ATP5F1D, ATP5F1E, ATP5IF1, ATP5MC1, ATP5MC2, ATP5MC3, ATP5ME, ATP5MF, ATP5MG, ATP5MJ, ATP5MK, ATP5PD, ATP5PF, ATP6V0E1, B2M, BAG3, BBOX1, BEX2, BGN, BIRC3, BIRC5, BLVRB, BNIP3, BSG, BST2, BTF3, BTG1, BTG2, C11orf96, C12orf75, C19orf33, C1QA, C1QB, C1QC, C3, CA12, CA9, CALM1, CALM2, CALR, CAV1, CAV2, CCL2, CCL20, CCL4, CCL5, CCN1, CCNB1, CCNG1, CCNI, CCNL1, CCT6A, CD151, CD24, CD63, CD68, CD70, CD74, CD9, CD99, CDC20, CDHR5, CDKN1A, CEBPB, CEBPD, CENPF, CENPU, CES2, CFI, CFL1, CFLAR, CHCHD10, CHCHD2, CIAO2B, CIB1, CITED2, CKB, CKS1B, CKS2, CLDN3, CLDN4, CLDN7, CLIC1, CLTRN, CLU, CMTM3, CNKSR3, COL1A1, COX20, COX4I1, COX5A, COX5B, COX6B1, COX6C, COX7A2, COX7B, COX7C, COX8A, COXFA4, COXFA4L2, CP, CRIP1, CRIP2, CRYAB, CSNK1A1, CST3, CTSB, CTSD, CTSL, CXCL10, CXCL14, CXCL2, CXCL9, CYB5A, CYBA, CYSTM1, DAZAP2, DBI, DDIT4, DDX17, DDX24, DDX5, DEFB1, DEK, DEPP1, DNAH11, DNAJB1, DNAJB4, DNPH1, DOC2A, DUSP1, DUSP23, DUT, DYNC2I1, ECHS1, EDN1, EEF1A1, EEF1B2, EEF1D, EEF1G, EEF2, EFNA1, EGR1, EIF1, EIF3K, EIF4EBP1, EIF5, EIF5A, ELF3, ELL2, ELOB, EMP3, ENO1, ENOSF1, ENPEP, ERH, ERRFI1, EVA1A, FABP5, FAM13A, FAU, FCGR3A, FCGRT, FGB, FGD4, FGG, FHL1, FKBP5, FLNA, FOS, FOSB, FSTL3, FTH1, FTL, FUCA1, FUS, FXYD2, FXYD5, G0S2, GABARAP, GADD45B, GAL3ST1, GAPDH, GC, GDF15, GHITM, GINS2, GLRX3, GLUL, GNAS, GPNMB, GPX1, GPX3, GPX4, GSTA1, GSTA2, GSTP1, H1-2, H1-3, H1-4, H2AC19, H2AZ1, H2AZ2, H3-3A, H3-3B, H4C3, HCFC1R1, HIF1A, HILPDA, HINT1, HLA-A, HLA-B, HLA-C, HLA-DMA, HLA-DPA1, HLA-DPB1, HLA-DQA1, HLA-DQB1, HLA-DRA, HLA-DRB1, HLA-DRB5, HLA-E, HLA-G, HMGB1, HMGB2, HMGN2, HMOX1, HNRNPA1, HNRNPA2B1, HNRNPAB, HNRNPH1, HPN, HSP90AA1, HSP90B1, HSPA1A, HSPA1B, HSPA5, HSPA6, HSPA9, HSPB1, HSPB8, HSPD1, HSPE1, HSPH1, ICAM1, IER2, IER3, IFI27, IFITM1, IFITM2, IFITM3, IFRD1, IGFBP3, IGFBP4, IGFBP5, IGFBP7, IKBIP, IL18BP, IL1R2, IL32, IL6ST, IRF1, ITGA3, ITGB1, ITM2B, JPT1, JUN, JUNB, KCNJ16, KHK, KLF10, KLF2, KLF4, KLF6, KRT10, KRT19, KRT8, LAP3, LAPTM4A, LBH, LDHA, LDHB, LENG8, LGALS1, LGALS2, LGALS3, LIPA, LMCD1, LMNA, LOX, LRP2, LSM4, LUC7L3, MACROH2A1, MAD2L1, MAFF, MAP1B, MBNL2, MCL1, MCM7, MDM2, METTL26, MGST1, MIF, MKI67, MMP7, MT-ATP6, MT-ATP8, MT-CO1, MT-CO2, MT-CO3, MT-CYB, MT-ND1, MT-ND2, MT-ND3, MT-ND4, MT-ND4L, MT-ND5, MT-ND6, MT1A, MT1E, MT1F, MT1G, MT1H, MT1M, MT1X, MT2A, MT3, MTFP1, MTHFD2, MTR, MYC, MYDGF, MYL12A, MYL12B, MYL6, MZT2A, N4BP2L2, NACA, NAMPT, NAP1L1, NAT8, NDUFA1, NDUFA3, NDUFB1, NDUFB2, NEDD9, NEFL, NFKBIA, NFKBIZ, NHERF1, NINJ1, NKG7, NME2, NNMT, NOL3, NPM1, NSFL1C, NUPR1, NUSAP1, NUTF2, OAZ1, OGA, OSMR, OST4, P3H2, P4HA2, P4HB, PABPC1, PAX8, PCBP2, PCLAF, PCNA, PCSK1N, PDCD5, PDIA3, PDIA6, PDK4, PDLIM1, PDLIM4, PDZK1, PDZK1IP1, PEBP1, PFDN5, PFN1, PGAM1, PGRMC1, PHLDA3, PHPT1, PHYKPL, PKHD1, PKM, PLAAT4, PLAGL1, PLAU, PLOD2, PLP2, PMEPA1, PMP22, PNISR, PNRC1, POLD4, POLR2L, POMP, PPDPF, PPIA, PPIB, PPP1R15A, PRDX1, PRDX4, PRR13, PRUNE2, PSAP, PSMA6, PSMA7, PSMB1, PSMB10, PSMB6, PSMB8, PSMB9, PSMC1, PSMD7, PSMD8, PSME1, PSME2, PTGES3, PTMA, PTTG1, PTTG1IP, RAB13, RAC1, RACK1, RAN, RANBP1, RARRES2, RBCK1, RBM39, RBP4, RCN1, REG1A, RETREG1, RHEB, RHEX, RHOA, RHOB, RHOC, RNASEH2A, RNF187, RNF213, RNPC3, RPA3, RPL10, RPL10A, RPL11, RPL12, RPL13, RPL13A, RPL14, RPL15, RPL17, RPL18, RPL18A, RPL19, RPL21, RPL22, RPL22L1, RPL23, RPL23A, RPL24, RPL26, RPL27, RPL27A, RPL28, RPL29, RPL3, RPL30, RPL31, RPL32, RPL34, RPL35, RPL35A, RPL36, RPL36A, RPL37, RPL37A, RPL38, RPL39, RPL4, RPL41, RPL5, RPL6, RPL7, RPL7A, RPL8, RPL9, RPLP0, RPLP1, RPLP2, RPS10, RPS11, RPS12, RPS13, RPS14, RPS15, RPS15A, RPS16, RPS17, RPS18, RPS19, RPS19BP1, RPS2, RPS20, RPS21, RPS23, RPS24, RPS25, RPS26, RPS27, RPS27A, RPS27L, RPS28, RPS29, RPS3, RPS3A, RPS4X, RPS4Y1, RPS5, RPS6, RPS7, RPS8, RPS9, RPSA, RRAD, RRM2, RSRP1, S100A1, S100A10, S100A11, S100A16, S100A4, S100A6, SAT1, SEC11C, SEC61G, SERF2, SERPINA1, SERPINA3, SERPINE1, SERPINE2, SERPINF2, SERPING1, SERTAD1, SF1, SFPQ, SH3BGRL3, SKP1, SLC16A3, SLC17A3, SLC22A2, SLC25A37, SLC25A5, SLC25A6, SLC37A4, SLC38A2, SLC39A14, SLC3A1, SLC3A2, SLC6A13, SLPI, SMIM3, SNRPB, SNRPD2, SNRPE, SNRPG, SNX29, SOCS3, SOD1, SOD2, SON, SOX4, SOX9, SPAG9, SPARC, SPINT2, SPP1, SQSTM1, SRGN, SRP14, SRRM2, SRSF11, SRSF5, STAT1, STAT3, STC1, STMN1, SULT1C2, SYNE1, SYNE2, SYNGR2, TACSTD2, TAGLN2, TAPBP, TBC1D16, TCEA1, TCF25, TCN2, TFPI, TFPI2, TGFBI, TGM2, TIMP1, TIPARP, TK1, TM4SF1, TMA7, TMBIM6, TMEM106C, TMEM176A, TMEM176B, TMEM37, TMEM59, TMSB10, TMSB4X, TNFRSF12A, TNFSF10, TOMM40, TOMM7, TOP2A, TPI1, TPM1, TPM3, TPM4, TPT1, TPX2, TRA2A, TRIB1, TRIB3, TSC22D1, TSC22D3, TSPAN1, TSPO, TUBA1A, TUBA1B, TUBA1C, TUBB, TUBB4B, TXN, TXNIP, TYMS, TYROBP, UBA52, UBB, UBC, UBD, UBE2C, UBE2D2, UBE2D3, UBE2L6, UBL5, UCHL1, UGT2B7, UQCR10, UQCR11, UQCRB, UQCRQ, VAMP5, VCAM1, VEGFA, VIM, VMP1, WFDC2, WSB1, XBP1, XRCC6, YBX1, YBX3, YWHAB, YWHAQ, ZBTB16, ZBTB20, ZFAND5, ZFP36, ZFP36L1, ZFP36L2, ZNF207, ZNF292
